Gene lists read by software from the paper's tables and supplementary files (Rummagene). Names were converted to human gene symbols, whatever the organism studied; row order is not kept.

Genes (30): TBXT TLR1 SALL1 CCL3L1 DUSP2 CDH16 KRT7 SLC3A1 MEOX1 ACSM2B JUN CXCR4 HNF4A ANXA2 DEPP1 SLC22A8 CLDN1 VIM LRP2 PROM1 EBF2 ATP6V0D2 CLCN7 CUBN WNT11 POU5F1 MMP7 KCNJ9 MME SLC5A12
Column: EMS154067-supplement-Source_data_Fig1.xlsx-Fig_1e-Heatmap_of_30_selected_genes_normalized_with_variance_stabilization_transformation_from_DESeq2_and_scaled_by_row_gene-wise_across_samples

Genes (37): CLDN3 UMOD VCAM1 SLC22A6 TACSTD2 FXYD4 CDH6 SLC12A3 SLC26A7 GATM TRPM6 AKAP12 SLC4A1 SLC34A1 AQP2 TMEM213 MT1G AQP3 GATA3 SLC5A12 CUBN LRP2 SLC12A1 AQP1 CRYAB SLC5A2 CRB2 SLC26A4 PDZK1IP1 SLC13A1 SLC4A9 SCNN1G SLC8A1 SPP1 ALDOB HSD11B2 CLDN1
Column: EMS154067-supplement-Source_data_Fig1.xlsx-Fig_1h-left-Unnamed_0; EMS154067-supplement-Source_data_Fig1.xlsx-Fig_1h-right-Unnamed_0

Genes (100): PAF1 TPBG BTN3A1 HMCN1 SUSD1 ATAT1 TRIM45 DEPP1 GIPC2 MSL1 TDRD5 CCN3 KBTBD4 KYAT1 TNKS MAP3K11 SSC4D ZNF106 N4BP3 CLINT1 HUS1 NDST3 CSTF2 CFAP53 RBM11 PTS RAET1G TRIM35 CR1L XTBD1 U2SURP NEXN HINFP RFT1 EGR3 CDC16 WDHD1 MAEL SVIP CHDH TFDP2 GPT ARSL RTCB NCALD ATXN10 BAIAP2L2 TARS3 GOLGA7 EI24 GPR153 SYPL2 BBS7 DDC KCNT2 HK2 PCYT1B CDKAL1 ANPEP XYLB PTPN6 EIF2B2 RPL38 NEK8 CAMK1 PAIP2 FERMT1 SYK NPLOC4 CXCR4 PLA2G4A TMEM97 POLD3 G2E3 PPP2R5D CD82 PPP1R15B MMP7 MSI2 TRAPPC1 PRKRIP1 TRMT10C PARM1 HADH TLR1 CDK2AP2 PRDM15 TIMM13 PARL CACNA2D4 PDZK1IP1 ECHDC2 CTNND2 TMEM44 TPST1 FBXW10B IGF2R MKS1 PAOX PGBD5
Column: EMS154067-supplement-Source_data_ED1.xlsx-ED_Fig_1k-Exported_data

Genes (844): SELENOO ACTN4 RASSF6 PDE7B ITGB8 FOS MSRA POGLUT3 PICALM SLC6A12 TENM3 PTBP3 CD44 MACF1 NOS1AP LITAF RBM47 NCEH1 SLC39A11 CYS1 STAT5B EFCAB11 CYP3A5 AP2A2 DNER PER2 RIPOR1 XKR4 SHMT1 MT2A TUBB6 SLC3A2 SLC3A1 SDC2 STK39 PFKP CTNNB1 SPPL2A SP1 VCL ERCC1 GNG7 OBSL1 SPP1 TENT5A TBC1D9 NUDT5 UGP2 EPS8 GRB10 HSPA8 TESC PAX8 ANO5 ARGLU1 PARD6B CSNK1A1 PEG10 PLEKHA5 ZNF821 NPAS3 PRKX SUSD4 PLEC RAP2C TM4SF1 PRUNE2 MMP7 CYRIB CACNA1D ID2 IGF1R COL6A2 ELF3 CLDN3 PCMTD2 HNMT TMPRSS2 EDAR TRHDE PPARGC1A CDK19 RGN GAD1 SLC4A4 DNM1 TRPV6 SIM1 UGT2B7 SLC12A3 MED13L KCMF1 MIDEAS LRRFIP2 HDGFL3 DMKN C11orf58 SOS1 CAPN13 CASTOR2 TJP1 EHF SRSF7 CIAO1 ZNF292 GRHL2 FSCN1 PLD3 RNF152 CBR3 TMEM37 ZFP36L2 CHD9 CTNNA1 ABCG1 ITGB5 TRIM29 HIVEP2 FRMD4A PTPRK WLS MYO6 MAPK14 PGM2L1 CDH3 GGT1 MGAT5 ZNF148 CCND1 BTG3 KIAA1958 MYLK CCDC125 CCDC198 KCNJ1 CRYL1 TAGLN2 ERICH1 RALGPS1 ALDH2 SAMD5 FAM167A MET CMIP FLNA ANXA3 CHCHD10 ATOSA APP ZNF277 PSAT1 LMO7 EDIL3 ST3GAL6 C8orf34 LDLR MAL2 STXBP6 GOLGA5 NFIA RTN3 NR1H3 DEFB1 GPR137B HIBCH TINAG KCNQ1 MYOF SIK2 SESN3 GRB7 ADAM9 RXRA MICU1 SCTR OXNAD1 POR SPTLC3 CAPN2 CTSB FHL1 PABPC1 VPS37B OBSCN NRK CMC1 MAP3K20 SEMA4A FILIP1L HGD GALM ANXA1 SLC6A8 SLC9A3 GATAD2B TRIM55 GLS NFKBIZ DLG3 CLDN10 PSG4 HOXD3 RNF43 KLHL3 COG1 CXADR SMAD6 RARRES2 COL4A4 NR4A1 NDUFS8 H3-3B TFB1M CD83 BSPRY CREB5 DENND2A NHERF1 NFAT5 WASHC1 BACE2 FNBP1 EPB41L3 EZR CBLB FTL NEBL AFF4 CNN3 RAD51C CARMIL1 CLDN4 PELI2 MTSS2 CLINT1 BCL6 MYADM ITGB1 TPTEP2-CSNK1E IDH2 S100A6 NR6A1 ANK2 TRAP1 ECHDC2 ST14 ZBTB7A JAZF1 MYO1E CFTR SCMH1 SAMD4A MLXIPL P3H2 NMRK1 PLPP3 ARAP3 SNX29 BCR ACTN1 MAPK10 KRT19 PHF21A RGS3 PTPRF PNRC1 BLNK DIAPH2 NPC1 ZBTB20 GRIK5 SGMS2 RABEP2 CTTNBP2 CORO1C DIP2C EGR1 DOP1B MTCL1 EFHD1 TMEM116 SF1 PRRC2B NHSL3 GPI MGST1 GDI2 COQ9 PKP4 MAP3K21 CLDN1 MYLIP IL18 USH1C HIF1A CPM SPRING1 DENND2C PTH1R CHRD PCSK5 TTBK2 APOE TANC1 CPEB4 LRMDA GLDC MAVS RHEX CTNNBIP1 TMEM176B RAPH1 TGFBR3 MCL1 SH3RF1 PFKL SPIRE1 NFATC3 MVK LGMN HOMER2 LRP6 SPG7 TNRC6B SYK CMTM4 PLAU ACSF2 SCEL CYC1 MYO1D TAPT1 PPP2R5C GDA BBOX1 ARID4A ZNF503 COX6B1 EPS8L2 MTARC2 ARL4C FBXL4 INCENP PPP2R3A LNX1 ACSS1 CTBP1 UBASH3B PRKCI AFMID SASH1 AHNAK CCDC146 TRNP1 MAP3K5 SNX3 ARHGEF3 TNRC18 CARF MCTP2 ATP6V1A MYO19 ZCCHC17 CCSER1 SOX4 ZNF704 TMEM178B IFFO2 RASGRF2 MYL3 SDCCAG8 SEMA5A CDH1 SYTL3 PRAG1 INPP4B BCAM CADM1 AIFM1 TSC22D1 ARID5B SRRM2 RPRD2 LRP8 SREBF1 CACHD1 SLCO4C1 ALDH1A3 PMM1 JARID2 ZNF229 PPARA FNIP2 NBR1 MAML1 TMEM213 SINHCAF WWTR1 PLCG2 COL4A3 ATRN ATP13A3 NR3C2 PDK4 BMPR1A CLU LAMB3 DUSP1 CD55 TTF2 TMEM267 DENND5B WASHC3 GNAI1 PCCA GGT7 CTTNBP2NL HDHD3 PPP4R1 MTUS1 PMP22 CCL28 SHPRH EBPL USP53 MYO10 KCNJ16 PGCKA1 CYFIP2 IRF2 RPS6KA3 ARHGEF28 NIBAN1 RLF LYPLA1 TMEM120B HEXD HSD17B7 KLF6 ZER1 SLC22A23 CCNG2 PBLD LGALS3 KLF5 PLK1 SMCO4 ENTPD5 SLC1A5 APBB1IP DTNA BIRC3 AFF1 YPEL5 NOSTRIN BCAR3 PCLO CLDN14 ANXA5 KIF12 DEPTOR SHC3 RIC3 RASGRP3 MIDN PHC2 PGGHG PPP3CA DFFA MRPS31 CHST9 SLC43A2 DGLUCY CAMK1D PDE4D ZNRF3 DUSP23 IGFBP7 CD24 ZHX2 CASK C3 NFX1 ADGRG1 STX6 DCDC2 DNM2 FAM20A NFATC2 TNIK FRMD4B ZNF618 FOSB ERBB4 TRIM2 COTL1 PFKFB4 PLEKHA1 SLPI IVNS1ABP ATF3 SULT1A1 KIRREL1 ITGA3 PDZK1IP1 JAK1 CLDN16 MACC1 ZMIZ1 BABAM2 EBNA1BP2 PHACTR4 TSHZ1 TENT5C RHOU SLC67A1 AXL SH3BP4 ARHGAP29 IFIT1 HPCAL1 RERE UBE2D2 SLC16A7 PCMTD1 TRMT9B GCGR TNFRSF14 MTRES1 ESRRA FBXO17 ATP9A VMP1 L2HGDH TPGS1 KCNMA1 SYNE2 RALGAPA2 GAS6 PLXNB2 NFKBIA H2BC5 LAMC1 TEX2 MAMDC2 NUDT4 MARF1 NTMT1 RETREG3 PFKFB3 UNC5B LAMA5 RAP1GAP ARAP2 SLC6A20 TFAP2B GADD45B MEGF11 NDUFA10 PROSER2 BCL2 MPC1 NCOA7 NPHP1 CA12 PCDH7 SUSD6 BICDL1 NINJ1 YWHAQ G0S2 KRT7 GABRP PPP1R36 CLIP2 LRRFIP1 TAF5 MBD4 PFDN1 MLLT6 SEC23B SPRED2 KLHL24 PTPRD IGSF3 ARFIP1 MCUB IL6ST WEE1 KCNK1 PKHD1 HYDIN TCF20 PCSK6 KANSL1 TPST2 ARHGAP6 GSDME RP1 NQO2 TOM1 FGFR3 MYO9A CDYL2 CDC42SE2 CRIP2 SCARA3 OTUD1 TMSB4X NEDD9 NLGN1 PAX2 SFRP1 MECOM YWHAZ TSPAN9 HSP90AA1 SAT1 COMT ATP8B1 CCDC51 TNC RAPGEF3 NCOA2 AKAP13 CYB5A MRPS6 SLC25A29 FOSL1 PARD3 SELENOS IL4R NDFIP2 BCL2L1 VAC14 ARL17B DNM3 RAB31 PADI2 MIA2 HAGH IL11 LMNA BMAL2 STAC EPB41 MT1G GPRIN3 GTF2H2 DCP2 FHOD3 PTCHD4 COL18A1 ICA1 FAT1 TKT SGK2 PLCB4 MDM2 LIFR INSR PGD ATP2B1 ATP1B1 ABCC4 GNB4 FZD8 DPP4 MYO5B PRKN ESRRG LSS IER5L GALNT3 ZNF385D TBC1D1 SCD5 VGLL4 GUCY1A1 TCIM ANPEP KIF13B STOX2 ABCA13 AFDN TPM1 NNMT EMP1 TFDP2 HPN FRY DYNC1I2 GULP1 B4GALT1 CREBRF CDS1 CLCF1 PTPRM SLC20A1 GMDS DENND2B LHX1 LAMC2 MSI2 TMEM59 MTX2 ANKRD44 ST6GALNAC2 VIM DAPK1 WNK4 CEP350 MTHFR RFX3 HSPA1B MAST4 PDE10A MPHOSPH8 FOXK1 ZKSCAN1 IFI16 SEMA4B CPSF3 LRRK2 TRPV4 PGPEP1 KLHL15 ROBO1 SNX10 CAVIN1 ADM SRGAP1 TMEM223 CABLES1 PDLIM1 AREG COL7A1 S100A10 CELF2 RETREG1 SLC16A2 CNOT6L SLC6A13 MYO5C KRT8 DOCK3 GYS1 KCTD8 ABCA5 ABLIM3 SLC12A7 EPHX1 RFX2 COL8A1 HPS3 SREBF2 PATJ SLC11A2 SGIP1 ARHGAP26 REL PLAUR EFNA5 SEPTIN6 TFPI2 PRKACB PIM3 PTPN4 HDAC9 ST3GAL1 FGFR2 HSPA2 ANXA2 RMND5A PAQR5 TBCK DSP FHL2 ACTG1 FA2H TBC1D8 RIPOR2 AUH ODC1 RYR3 IL32 MAP3K14 TES SULT1C2 ANKRD26 JUN TFCP2L1 RNF144B SIM2 GPRC5A TFPI RBL2 RUNX1 TBL1XR1 R3HDM2 TSC22D3 PTK7 SVIL ZSWIM6 PRKAA2 CDH6 ABHD17C TP53BP2 CMYA5 SLC22A3 SORL1 ARHGAP42 TGFBR2 USP39 ABCC5 SSBP3 VAV3 PLAAT3 SLCO3A1 HOXB3 UBN2 CPPED1 PALM GABRB3 ATP6V0A4 MYO5A CLIP1 SLC16A10 UBE2J2 TMEM164 NUP210 UBR4 AKAP12 MAN1A1 VCAN ACVR1B PBX3 GADD45A ABTB3 ADIRF MAF ERBB3 NALF1 ACSS3
Column: EMS154067-supplement-SI_tables.xlsx-S2_Human_Organoid_overlapping_d-Gene

Genes (8): AQP2 GAPDH AVPR2 LGR5 PAX2 AQP1 LGR4 LGR6
Column: EMS154067-supplement-SI_tables.xlsx-S15_qPCR_primers-Unnamed_0

Genes (47): TMEM213 SCNN1G CLDN1 MT1G SLC5A12 AQP1 CDKN3 TRPM6 CRYAB SLC13A1 CLDN3 BIRC5 MKI67 PROM1 SLC4A9 TACSTD2 AQP3 CRB2 SLC8A1 EPCAM LRP2 GATM ANPEP SPP1 VCAM1 FXYD4 ALDOB SLC26A4 SLC34A1 CUBN HSD11B2 SLC26A7 AKAP12 SLC4A1 SOX9 PTPRC UMOD CD24 SLC12A1 SLC5A2 PDZK1IP1 SLC12A3 SLC22A6 PECAM1 GATA3 AQP2 CDH6
Column: EMS154067-supplement-Source_data_Fig2.xlsx-Fig_2_i-left-Unnamed_0; EMS154067-supplement-Source_data_Fig2.xlsx-Fig_2_i-center-Unnamed_0; EMS154067-supplement-Source_data_Fig2.xlsx-Fig_2i-right-Unnamed_0

Genes (7): TIMP3 LRIG1 SEMA5A ADAM10 SEMA4D DCN ADAM17
Column: EMS154067-supplement-Source_data_ED7.xlsx-ED_7_e-Ligand

Genes (6): DCN TGFA NRG3 MMP7 EGF ADAM17
Column: EMS154067-supplement-Source_data_ED7.xlsx-ED_7_f-Ligand

Paper: PMC7613830
